Gene lists read by software from the paper's tables and supplementary files (Rummagene). Names were converted to human gene symbols, whatever the organism studied; row order is not kept.

Genes (13): SOCS1 PTEN SP1 MAPK3 PTGS2 SIRT1 ATG16L1 NCOA3 TGFBR1 ABCC1 MAPK8 ELOVL5 NRAS
Column: medi-102-e35002-s039.xlsx-Table38-Unnamed_2

Genes (101): NR5A2 TFRC TXNIP NRAS DUSP1 EMC2 FTL XBP1 NOX4 POM121L12 MMD BNIP3 NT5DC2 SLC38A1 MTDH SQSTM1 ACO1 DDIT3 CHAC1 VDR NCF2 DRD4 SRXN1 CGAS PGD HSPB1 PRKCA FANCD2 TNFAIP3 BCAT2 IDH2 SUV39H1 NEDD4L CHP1 PTGS2 AGPS VLDLR PANX1 STEAP3 AQP5 CTSB FADS2 CYB5R1 SLC16A1 MT1G FADS1 ENPP2 IL1B TFR2 ALOX12 DPP4 TSC22D3 ALOX15B CDCA3 ATG5 CAPG SLC1A5 GPX2 AQP3 ULK1 EIF2S1 CD44 PROM2 CEBPG FNDC5 HELLS FBXW7 TGFBR1 HSD17B11 WWTR1 SLC2A12 STAT3 LURAP1L TLR4 HNF4A SLC2A1 FZD7 TXNRD1 ZFP36 MYB PLA2G6 HERPUD1 CISD1 VEGFA AHCY PRDX1 CYBB JUN G6PD CA9 ACSF2 POR TBK1 ACADSB GPT2 MT3 MUC1 SCD CHMP5 NNMT USP7
Column: medi-102-e35002-s005.xlsx-Table_5_FerrDEGs_in_GCCs_102-SYMBOL; medi-102-e35002-s005.xlsx-Table_5_FerrDEGs_in_GCCs_102-ENSEMBL

Genes (40): PEX12 DDIT3 NFE2L2 PHF21A MTF1 SETD1B OXSR1 PRKAA1 ATG16L1 MAPK8 ABCC1 IDH2 FTH1 BMAL1 NR1D2 TBK1 FAR1 DUSP1 BRPF1 MAPK3 PTEN MAP3K5 IREB2 HERPUD1 ACADSB YY1AP1 PEX3 EPAS1 PRDX6 BECN1 STAT3 TLR4 SIRT1 WIPI1 ARRDC3 TUBE1 NCOA3 DLD ATM PTGS2
Column: medi-102-e35002-s018.xlsx-Table_18-40_elements_included_exclusively_in_EOS-Ferr-Down

Genes (64): SETD1B CDCA3 HSD17B11 LURAP1L ACSL4 IDH2 MYB ARF6 RB1 NR1D2 ABCC1 ACADSB MDM2 ATM PRDX6 GPX4 DDIT3 ARRDC3 ELAVL1 GABARAPL1 ATG16L1 DLD FAR1 SP1 OXSR1 FTH1 TLR4 MAPK8 SIRT1 NFE2L2 YY1AP1 BRPF1 ATF2 GPAT4 TNFAIP3 PEX3 GSK3B PRKAA1 MAPK3 PTGS2 MTF1 EPAS1 MAP3K5 PEX12 ELOVL5 WIPI1 IREB2 TGFBR1 BRD4 BMAL1 TBK1 CYBB TUBE1 GCH1 PTEN STAT3 HERPUD1 SLC40A1 PHF21A SOCS1 NRAS DUSP1 NCOA3 BECN1
Column: medi-102-e35002-s004.xlsx-Table_2_Origi_FerrDEGs_in_EOS66-SYMBOL; medi-102-e35002-s004.xlsx-Table_2_Origi_FerrDEGs_in_EOS66-ENSEMBL

Genes (2028): RPS8 P2RY6 FAM8A1 ZMYM4 SLC9A8 LEP ATP2C1 CCDC146 SMIM21 PAK5 RCOR1 H2BC12 TBK1 GPR34 LRP10 POMC TRAPPC8 TMEM87A ZNF507 SSNA1 TSPYL6 DEGS1 SIGLEC16 ISCA2 CAPZA2 OBI1 GAA CDC14A VKORC1 CSNK1D CSNK2A2 GTF3C2 BRD4 CCP110 CTU2 MPV17L2 MGAT4A ATXN7L3 HRH3 TM6SF1 ACTR10 EIF4A2 MPHOSPH8 AMFR PLXNA2 P2RY13 RHOBTB3 DUS2 PIK3CG POGK PLEKHB2 H2BC13 QARS1 PRKAG1 PPP2R5A MYL9 NINJ1 AP3M1 ATP6V1F CDA ZC3H13 CXCR4 UBQLN1 TMED2 ZNF260 RC3H2 TAF9B PIP4K2A STRAP EDF1 MAPK3 CSGALNACT2 YAE1 FAM120AOS MRPL24 SCAF8 ARPP19 SEC23B UPF2 LHFPL1 PAFAH1B1 ELMO2 FAM174A PLOD1 YWHAZ USP34 CBY3 CLCF1 NIPSNAP2 SH3GLB1 RGL4 WDR45B SUPT4H1 DNAJB1 ASB8 ATP11C CD2AP HACE1 PRMT9 IPMK FBXW2 KNL1 MARCHF5 JRKL MICU1 EMC7 SLC25A5 HENMT1 CGB3 DR1 RICTOR PRB1 ATP6V0C FBXL3 CDK17 RPL18A BLM PDCL JAK2 NONO MTMR12 TREM2 RASA2 CDC23 RIOK1 ETV3 PDHB GGT5 DHPS SLC30A5 ACTR3 PAPOLG PDK3 MED17 TPR MACROH2A1 COG6 TRMT2B FERRY3 PPP4C ARID2 KIF20B ATF2 XRN2 MYLIP ERP44 CCL23 RANBP9 SMAP1 TRAPPC4 SLC9A6 IDO1 CPSF6 UBL3 CHD1 COPS8 ATP6V0A1 PSMD12 RIPK2 PECAM1 RABL3 CHM PIGN OR52K1 NSUN3 ZNF648 SMR3A VPS25 CRTC3 LRRC28 NMI SCAMP1 RAB1B DNAJC4 ZNFX1 AMD1 SYK IL3RA MKRN2 MYD88 CHTOP MOCS3 ADGRF5 RESF1 IRS2 CTSS MZT2A STK38 MBOAT1 TENT2 KIT OGFOD1 EDEM3 H2BC10 KMT2E C3orf38 PLAAT5 ATAD2B CST3 FTSJ1 BECN1 FUT8 BROX PPP1R15B THUMPD3 PTPN11 RPAP3 XPOT YIPF5 ATP5F1A ZNF154 NECAP1 HMGCR SLC40A1 PRP4K FAM228B TCEANC PTH CD53 H2AC6 HAT1 TMEM236 SLFN13 ANKRD66 TACC1 BOD1L1 H2BC21 ABCD1 DCAF5 CD80 DNTTIP2 SEMA3A LRP12 ATG16L1 ADNP2 FRS2 USP25 CHML SSR2 ZNF420 VBP1 DNAJC7 BCAP31 ARSD LRRK2 RPS6KA5 MTRF1 SPACA5 NCK1 VPS35 SLC33A1 ARID1A EPC1 EIF5AL1 TTL ZBTB18 MRPL40 BCL7C OSBPL11 THRAP3 OR6C74 TBC1D2B SETDB1 LRRN3 ECE1 ST3GAL6 DOCK5 ANKFY1 SAT2 PNRC2 TOM1L1 ADIPOR2 DAP3 CASP8 NT5C2 PSMD8 FBXO33 PGM2 TOMM34 RAB4A ZFP14 SLCO4C1 POLR2D RAD17 ETV6 RPS6KA3 SLC16A5 PPP3CC STK38L OR1A2 UQCRC2 PSMD9 CIB1 PROSER1 ICAM3 LAP3 SH3KBP1 APOBEC3F PIK3AP1 TRAM1 WDR1 PAXIP1 KRTAP10-6 RBBP6 CAP1 APPBP2 RAMAC ZNF211 BCL10 PHLDA3 CLN3 BRAP VPS4B OARD1 CLDND1 PIBF1 VAMP3 TP53BP2 CFAP20 C18orf54 RAB12 COQ2 AVL9 PSMA5 WDR74 ATOX1 BUD13 ZFAND1 SORD ABHD4 FASTKD3 MDH1 ADPRS ARNT SERINC1 SCYL2 GPAT4 LSM10 LAPTM4A TRIP11 OXSR1 ZSWIM7 MYSM1 MAP2K6 SIRT1 STXBP4 BACE2 LIX1L PRDM9 SERINC3 DNAJC13 ZNF415 TMEM229A SAYSD1 ACSL5 GTF2A1 UBA6 CENPC VEZF1 NTRK2 FAR1 PLEKHM2 LYN FANCL CAPZB ABCB7 UBE2J2 LEMD3 KLF14 GPBP1L1 C14orf119 PTBP1 SWAP70 SIGLEC14 ENTPD1 MAPK8 H1-2 EVI2A OLA1 VIPAS39 MRPL16 TUBE1 RHOT1 BTRC CPT2 SGPP1 KLF5 SCAMP2 CEP95 UBAP1 PCMT1 MCMBP RYBP HCCS VCPKMT UBAP2L PPIL4 GBP3 RAB29 EP300 RUFY3 TAB2 LGALS12 PCF11 PHF5A MMUT ASF1A GSTA4 ZNF614 KHDRBS1 TBX19 ALKBH2 NOL11 SARNP NXPH4 RIMBP3 WEE1 TAF2 IRAK4 FBXO7 FHIP2A BIRC7 SGK1 RIMBP3C NRAS TIMM21 KANTR ABCC8 RB1CC1 NRN1 RBM27 SIGLEC8 VPS13A REM2 LILRA1 MIS12 PDLIM5 KRT71 OR2G6 ZNF518B KLHDC3 KCNA7 ITGB3 BBS10 PARP8 ST6GALNAC2 EFCAB10 CBLL1 MRPL13 C6orf62 BNIP2 EIF4EBP2 SQOR KXD1 ZFP42 OXLD1 CEP104 ANKRD55 CHPT1 TRAM2 NT5DC1 EXOSC9 DORIP1 TRIM27 MCU FBXO8 ZNF30 ACADSB PRR11 SLC43A2 KIAA1586 ILF3 IGFLR1 SLC49A4 H1-10 FGL2 MXD3 SRGAP2B ABCG1 WDR43 ITGAE PXYLP1 OR2A2 NPR1 RNF13 CDC123 KAT8 OR10H5 PDK1 RGS18 AP1G1 ZC3H10 TUT7 CDK8 CRKL POP4 NME8 HK3 GANAB USP15 STK17B ZNF226 SNX18 FLI1 NCSTN OR6Y1 IKZF5 CDRT15L2 MAP4K5 PADI4 HRK CMAS ABHD5 NOP10 ZNF197 OAZ1 RASGRP4 APLP2 NDST1 ATL2 SMYD2 NCAPD2 CLDN3 IRX4 LRRC37B DMXL2 SLC31A1 MSRB2 UBE4B C1orf162 FOXD4L6 POLA1 DCUN1D5 PPIB CDC42SE2 PPP1R16B SCRT2 USP9X NR2C2 WASL STXBP3 UCHL5 ZC3HAV1 TRAF6 CENPV KRT17 NCOA5 THRSP PDIA3 NABP1 MAP3K5 PLEKHA2 STT3A EXT2 NOA1 NUDT17 FNIP1 PIM2 PKN2 ID2 HSD17B11 SPTY2D1 SGTB RINT1 UFL1 CTNNBL1 TAB3 MOB1A USP1 PELI1 SHQ1 S100A16 AGPAT1 SLC35A4 HBS1L SECTM1 HOXB4 TMCC3 KCNK18 KIF16B HBD IVD PIP4P2 OTOL1 GAPT EIF4B CAPNS1 CSNK1A1 TET2 LIN7A MFAP1 NDEL1 CIDEB PAGE5 STIP1 SCML4 CKMT1A CTBS PRAM1 TMPO DUSP1 GPCPD1 RUBCNL VTA1 RNF24 SMPD2 SELENOF BOLA1 CLK4 RAD23A STAT3 MBTPS2 IQGAP1 MAPK4 RAB5A NEK3 RGN JMJD1C PGGT1B KIFAP3 RPS2 PSMD2 RBL1 TOP3A SPRR2A CCDC97 TUG1 AAR2 TTI2 ZNF136 SIN3A UBALD2 GALNT3 TMEM131L TUBGCP4 ROCK2 SYAP1 SLC12A6 HLA-F BKGD UBE2J1 GPR65 ERGIC3 KDM2A ASAH1 ATG10 RNF141 APOL4 GLIPR1 AMDHD2 PRCC GPBP1 PPP3CA PPM1B PSMF1 OGG1 DPYS PTPRCAP CAMSAP1 BIRC5 S100A12 DHTKD1 MTM1 TWSG1 CRIP1 KIAA0232 TKT SMURF2 OR6C4 SSR1 CNOT1 ZNF486 HRH2 YIPF4 NSL1 DIS3 TMEM63A KDM6A H2BC15 FBXO11 BMP2K PPP1R9B SLU7 FAM13B WDR83OS SARAF UBQLN2 IL33R ZNF746 TIMMDC1 EIF2B1 PI4KA STAM TGFBR2 OR10H2 SEC24B OR2L3 SYNRG PLEKHF2 CAPRIN1 HSD3B1 PRRC2C FAM32A CD200R1 RBM33 RBBP7 PIK3C3 NCBP3 TMUB2 GCH1 KDM7A HMGN5 ZNF611 PRTG TBL1XR1 WWC3 TRMO ZNF624 ZNF326 RNF220 ATP7A PRKAA1 GALNT1 PLD3 GDE1 MYL4 DGUOK REEP6 WDR47 BST1 NEK4 N4BP1 GRPEL1 ELAVL1 KRTAP12-1 NHLRC2 TNFAIP3 DDX52 BTBD10 CBX5 H4C6 ZNF25 REPS2 CLNS1A SNX13 SPAST CUL4B FRYL MTMR9 ZNF844 MGAT4B UBE2Q2 TMED5 TRAFD1 SLC35A1 RTL8C KANSL1L NLRP12 PHF21A CLDN25 CCNL1 DCAF16 ZNF570 OR2M5 SEPHS2 SOCS2 UBE2W CELF2 TMEM87B SGPL1 HSPA4 CXCL5 ANAPC13 MAGEA1 SPMIP4 PIAS1 PAPOLA TBC1D14 ATP6V1C1 POLI PSMB2 GOLGA7 DMBT1 CRTC2 GLIPR2 DHRS9 ARF1 SNX27 RBM26 AIMP2 PAGE2B OR6F1 CNOT8 PFKFB4 C4orf33 NOAZFP AKAIN1 APH1B TOR1AIP1 ADNP FKBP15 ATP11B ATP6V0B SPOPL RNGTT GFM2 PTGER4 KPNA3 ZNF24 SNX12 KRTAP1-4 RNF10 LGALS8 ZNF543 PSMD10 SKP2 NFE2L2 ZNF852 SERTAD2 ZNF529 EGLN1 VCAN LILRB1 RPS5 SCART1 PGAM4 SELENOW AHCYL1 COQ10B SF3B3 DOCK10 CSNK1G3 C1orf50 LPIN2 TMCO4 TRIM33 PSMB3 ACLY MS4A6A CLPX CABLES1 MEF2A G0S2 CNOT11 RNPC3 SMG7 VAPA CRIPT HEATR5B CKAP5 CWC22 ZNF33A VPS39 OSBPL8 TREML1 HORMAD1 RNF169 OR4C16 DCP1A ASXL3 LRRC30 NAP1L1 CCDC90B ZFC3H1 DDX24 NUP107 CTR9 UBA3 ETAA1 DPM1 TOR1A PRKD1 TCAIM MAP4 WDR26 HTRA2 CCDC71L ZNF253 LY86 RPS27 TWF1 STK26 HADHB PRDX6 CCDC71 SYNJ1 BPTF KANSL1 PSME3 ANAPC15 SMCR8 POLR2E RBMX PHF3 AGO4 XRN1 RNF2 ZNF256 CERS6 MAN1A1 RALGPS2 EIF4EBP1 SOS1 SART3 SENP6 TMEM59 STAM2 SETD1B SMAD2 LURAP1L PARP4 R3HDM2 KLHDC2 CENPX SLC71A2 PYROXD1 MAP3K3 RNF11 NUP37 CNPY3 ZBTB11 ANKH CHMP4B UBE2Q1 HIP1 PRPF38A PMP22 POLR3C SOWAHD USF3 ARHGAP45 DIAPH2 SYCP2 HEATR5A PRUNE1 CSE1L GEM TP53I3 RPS4Y2 ZBTB24 TRIM24 SPATA31D4 ZNF93 FAM43A UAP1 H1-4 ARPC3 RPS11 NIF3L1 CEACAM8 TMEM69 SUMO4 EAPP CREBRF RABAC1 ATAD5 MIDN PCNX1 CCNDBP1 HACD4 ATP6AP2 METRN SELENON CRLF3 TEX44 POLDIP2 UBE2R2 METTL9 FPR1 HMGN4 H2AC21 TTC1 MASTL IKZF1 MYH9 ATP5IF1 TIMP2 NAGK H3C11 BASP1 BCKDHA FBXL5 ZNF34 PDCD6IP UBLCP1 ETFA ZBED11 BMAL1 BLTP3B DPP8 IRAK3 IDH2 ACSM2A CHSY1 PAN3 TLR4 CASD1 LPCAT2 ODF2L COPS3 MRPL4 NEURL4 ACTN4 LSM5 TPST2 MARF1 IKBKG CEBPD NLRP1 NRDC ZC3H12D TBC1D26 H4C4 TAPBP VIRMA ADAMTS15 VPS13B PIM1 TMEM168 FCER1A SRSF7 ARHGEF6 MRPL44 WNK4 MAPRE3 VPS72 IL6R RNF41 ARHGAP25 RNF19B GGNBP2 SRP68 BLVRB RPL4 KARS1 PABIR3 ECD RCC2 CEBPZOS CRBN VCPIP1 PHF23 MTMR1 ATF4 OR8B8 PARL RAB8A TRAPPC2L C6orf120 PTBP3 ARL5B NCOR1 STRADA NUMB AP2B1 BAZ1B IL25 GHRH FMR1 KIAA1143 TMEM98 SNN NUBP2 CDK9 ZBTB41 UBXN6 FIG4 CNEP1R1 IFNAR1 IREB2 CASP3 RBIS CREBBP MIF4GD USP51 RTF2 CNN2 RMDN1 DUSP28 NT5C3B ADA2 MRPL3 TAOK1 SLC25A40 SEPTIN2 ACADM NCOA6 NEK7 FBXL17 RAB11FIP2 TLE4 KPNB1 AFF4 KLF10 RAB33A P4HA1 LYSMD3 PPT1 FBXO3 FARSA HIPK1 BRPF1 VPS18 PIK3R4 FLOT2 HEXIM2 SPMIP8 MED8 FBXO38 DYNC2LI1 SPTLC2 SPPL2A SAP130 TMEM242 PDPR ATP5F1B RIPPLY2 USO1 APBB1IP P2RY10 DRG2 PLEKHG2 HIPK2 DPY19L3 GNL3L PPP1R2 OR1L6 RP2 PAG1 PPP1CA MARCHF8 HIRIP3 NCK2 C2orf68 ABLIM3 WDR44 FNDC9 SCAI MAGEB3 ZNF223 HINT3 CRX TXNDC11 ABTB2 SLC35A5 DERL1 TTC32 KCNG1 DDX6 CCS PTPDC1 ARL16 WAPL CSTF1 ELF1 ORC2 AMZ2 LMBRD1 ATP6V0D1 MED30 ATP5F1D TKTL1 DUSP11 PDS5A SUPT7L EEIG1 PDE3B LCLAT1 CRYBG1 GDI2 ZNF224 CLASP1 ZNF254 SHROOM4 PRXL2C GGN NAMPT USP14 POFUT4 FDX1 MICU2 RUNX3 GTF3C5 UBR2 TNFAIP6 HERPUD1 ERO1A ANKRA2 E2F3 GLOD4 EEF2 ZNF480 OTUD1 DAPK1 ZNF597 VHLL NMD3 MED14 ATP13A3 ANAPC4 PLA2G5 FRAT1 MIA3 TNKS2 ARSG VCX3B WIPI1 ZDHHC6 ZNF675 TMCO1 ZNF142 NUP88 BUB3 VPS28 PHF10 RAB27B KCMF1 TMX1 HGSNAT FTH1 DSTYK SLC25A44 WASHC4 SLC35E1 TNPO1 RFLNB USP24 TMEM53 MYNN TMEM185B CFAP53 BPGM EFNA1 MGAM ASAP1 COX6A2 ZMYM2 ERCC6L2 MRTFA RAB5C PSIP1 NAE1 CRYZL1 UBL7 CXCL16 SCRN1 MYB TOB1 ZNF607 C9orf85 SPIN2A CALR TBL1X ARHGDIA CYP20A1 PRPF38B ARCN1 GTF2B OR2AE1 ATP6V1A PSMC4 RIDA ANTXR2 OR52E6 LSM8 NDRG3 GPR183 B4GALNT1 DNTTIP1 PRDM1 SNX5 DNAJA2 EPAS1 UFD1 FRAT2 S100Z S100A9 RFWD3 SETX DAZAP2 YTHDF3 CORO1C RAB3GAP2 ZNF592 TRPM6 CDY2A NPAT EPM2AIP1 ERP27 TMSB4X RTN3 SMC3 PITPNA ARL11 CYTH2 ZBTB2 UBL4B CASS4 PSMB4 CD300LB KAT6B ZNF791 PTPN22 CHIC2 PSTPIP2 TRMT1L RBM4B CEBPZ TOP2B TRAPPC11 STK17A SNX6 TFCP2 NDC1 GMEB1 PTEN MIA2 C3AR1 HACD2 JKAMP DCTN3 YY1AP1 RECQL EIF4A3 TAF1D CSDE1 SNRNP25 C2CD5 HCLS1 BICRAL DYM MED23 MAZ DHX15 AQR SNAP23 TSPAN18 ZNF106 HELQ ISG20L2 PHB2 SERTAD3 JMY HSPBAP1 USP30 NLK ANPEP BTNL8 RIN3 PRPF8 CLEC4C CCL26 FA2H ZNF776 OR4C12 TAF13 TNIP1 KAT2B CTDNEP1 NFATC3 CDC27 UGT2A3 THOC1 IL18R1 TXNL4B TIMM23 SUPT20H SCGB3A1 ORMDL1 NEDD1 KRR1 RPL30 SLC4A1AP COA1 TNRC6C MMADHC WRAP73 PI4KB NDUFAF7 HSDL2 DHX40 BNIP3L FAM47B GATAD2B OPTC ZWINT CDK19 MTMR10 UBE2A HLA-DRB1 NAPA TAPT1 LIPH STYX ZFP30 ORMDL2 SLC71A1 BHLHE23 TTC17 ZDHHC12 BRWD3 LTAP1 PDSS1 AGFG1 RAB18 COX8A ZBTB6 ZMPSTE24 CST8 SLAIN2 LAMTOR3 SEC62 KPNA4 MAP6D1 ZNF404 FOXJ3 SLC25A6 COG5 PARP6 LRIG2 GNG11 QSER1 ERVK3-1 GPATCH8 AK3 KIF4B BMPR2 SLC44A2 RNF130 PDE7A LACTB2 TAF6 TDG RBM41 TSC22D2 MTF1 DNAJB13 TAX1BP1 MIGA1 PRAG1 NEK9 PLXDC2 AP5M1 RGS1 LPAR1 ZNF267 NAA50 SSBP2 GMPS UBAP2 GRN ZNF439 KBTBD3 DESI1 SIPA1 SENP1 KLHL35 SAR1B RNF185 PHLPP1 NRGN NSG2 KRTAP20-2 MYCT1 TASOR SP1 KRTAP5-3 PPP1R1C TLK2 SPTSSA APOBR MEX3C OR51B4 ZNF398 MRPS18A UIMC1 BCOR SRSF5 SP2 STAG2 LIAS FBXO22 MBNL1 SPRR2B RAP1A PGLYRP1 CUL1 RTF1 THOC5 CMTM6 OSBPL2 AGTRAP LSM14A KIAA0513 SMC5 SOS2 OR1L4 DPF2 LRRC59 HNRNPLL TMTC3 SASH3 NRG3 KRT74 SUGP1 LMNTD1 RBPJ MPV17 RNF7 JAK1 NCOA3 IGHMBP2 RASSF3 SRD5A1 SCFD1 EIF4G3 SLC27A1 GHITM SLC25A37 RAB27A PICALM ADI1 GPR37 PTP4A1 CD164 KBTBD7 EEF1AKMT2 KRTAP27-1 MCM8 SERPINA10 TGFBR1 CTCF CEP20 DCTN5 USP27X PSMD11 RLF ABT1 PRKX KCNA3 GREM1 SMARCC1 PMAIP1 GABARAPL1 CD68 NCAM2 C2CD3 MARCHF7 PRR15L MFN1 VAMP1 ZNF12 H4C1 RAB6B GNG7 TTBK2 SIRPA SLAMF6 SDHD H3C13 PEX12 MGME1 KCTD12 COPE GBP2 UBIAD1 LCE1E COPZ1 PSMC1 RBBP5 GNS PPP1CC TMEM65 PHAX ABHD18 TMEM208 EPDR1 CRTAP CYBB RAB24 CLPTM1 SLC5A1 ABCC1 PRKACG STAMBPL1 ZSCAN16 RABEPK PSMB8 OXR1 KPNA6 MFSD8 CMIP SYNE2 NGDN INPP5D DDX60L CYSLTR1 SACM1L PIGBOS1 SET NCOA2 PHC3 CNOT4 MXD1 FERMT3 ARFGEF1 TOR4A THAP6 XPO6 PRPF3 NPEPPS TRIM48 UMOD PIAS3 DHX9 ATF1 DNAJB11 RGS2 FAM219B AGBL4 CDK13 HPS3 UBE2E3 ZNF117 ABTB1 TRAPPC2 EIF3G ZNF75A CTSD BARD1 RNF114 DMXL1 ELMOD2 DDIT3 POGZ PHF2 GPX4 CDCA3 METTL4 STRN VPS36 FBXO40 EIF2B2 TOGARAM1 ASCC1 PCDHB2 HNRNPA1L2 RIC1 ABHD3 USP38 USP37 MMGT1 DYRK1A SP3 SCAF4 SOCS1 ADORA2B METTL14 CLTC RMND5A EMSY STAT1 GINM1 R3HCC1L SAMD9 RBM23 ALMS1 NOL3 SMCHD1 RB1 TMX4 NUFIP1 ADSS1 ST8SIA4 EPB41 PSME4 NBN COP1 SRPRA TOPORS USP16 TMT1A PLXNC1 TST ASXL2 DLD FOXD4 CEP170 PRDX3 NUCLEOLIN OMG KIF2A MARCHF6 SRRM1 RNF111 SMIM14 ZNF268 OSTF1 SNAPIN IL10RB ECHDC3 DERL2 IPO9 RUFY1 MAP2K5 KIF13B HACL1 KIF5B TM9SF2 CFAP68 STX18 ZNHIT1 CASP1 IRF2BP2 PDHX OR56A3 ATM STS PPP6C UPF1 CCDC134 ELOVL5 POLH LEFTY1 SPTBN1 FAM9A DCLRE1B MIOS FCHO2 ALDH9A1 SPIN1 ZNF793 GOLGA5 MMP25 TMED10 GMEB2 SLC30A6 NT5C3A NUP93 PLP2 CD47 KPNA2 WDR48 PIK3R1 ABITRAM SUFU NUSAP1 LCORL IFNGR1 ZNF556 PDS5B NUP153 HIF1A TUT4 PJA2 IFIH1 GCNT4 SHPRH GOLPH3 LRCH1 LINS1 TMEM41B FRG1 TRIB1 DSN1 LCP1 TRIM64B TLR7 OR2M7 ZSCAN29 CCN3 SETD3 SDAD1 NPS TXNDC12 PPBP CLEC4G PTGS2 C19orf53 SMC4 IFNGR2 ZDHHC16 COQ9 NSF RMC1 DAPP1 TCP1 LRRC58 KRT8 TAGLN C19orf47 USP28 ARF6 PITPNC1 DDA1 ERGIC2 GIPR ARGFX TOR1B YME1L1 RBBP4 TMEM131 PCID2 ARMH3 OPA1 ZXDC SPACA3 EIF3I NDUFB10 SELENOT METTL1 SPANXN5 CXCR2 PRR14 SGMS1 EIF3K ECH1 PHKB HNRNPA0 PACS1 RHOA RWDD1 PIK3C2A SLC16A14 STX5 WBP2 CKAP2 GSK3B ATRN RNF122 RASGRP1 TOP1 CBL H3C1 TRIR TM2D3 PLPP4 TMEM184C TM7SF3 APOBEC3C ADIRF PSMB10 KRTAP10-5 C3orf22 EIF3L CFAP119 ERI2 SFR1 C5orf22 GPN3 TBC1D30 SDCBP CHD7 PMS2 ITCH BRD10 RARS2 POLR2B GJD3 HEXB MAOB MSLN GLYCTK KLHL9 PCDH17 EXO1 EXOSC8 PSME3IP1 MDM2 PLPBP VRK3 RFC2 NSMCE1 POFUT3 TRPM7 VKORC1L1 LTA4H DGKG BCL2L13 MIS18BP1 SURF1 OSER1 DOCK11 NUP133 STX7 RPRD2 MID1IP1 TRO RPA2 RNF125 RPP30 AP1M1 XRCC4 TTC13 SUCNR1 COA3 INTS6 SMDT1 GSAP TSG101 MED4 ERBIN TNFSF10 CGB8 PTCD3 F2RL3 ACSL4 KNSTRN BRCC3 JUP OR10G8 NUP43 SUCO EMC10 CSHL1 INTS12 F8A1 RANGRF ICE2 CFL2 PSG2 MEGF9 FOXD4L5 UBE2Z PHF12 GPR174 ANKRD6 CPEB2 ME2 C5AR1 ESCO1 ERAP2 KIR2DL3 SIKE1 TMEM80 SAA1 WTAP SMARCE1 CNOT9 AGTPBP1 RLIM SLC38A2 PHAF1 PEX3 CUL5 TRNT1 HCFC1 BEST2 RNF216 GUCD1 SNX11 CSNK1G2 SLC36A4 RPS9 CKS2 GMFB ATOSA PIKFYVE ZNF91 TOB2 ELL2 NFE2L1 ATP6V1B2 CCNT1 ZNF14 HSF2 ELK4 SLC39A6 SEMA4A FCHSD2 ZDHHC13 BRME1 SULT1C4 ARV1 ZNF652 TIAL1 PKIA DNAJB12 WWP1 TBC1D23 ARRDC3 NR1D2 BSG GPN1 RPL19 IGIP ZNF484 HMGN1 ARFIP1 NAA38 DUSP22 HNRNPA2B1 MED1 ZCCHC7 EIF3H KCNJ2 CFAP77 ZBTB9 SKA3 IL13RA1 CDK7 LRWD1 CCDC125 FOSL2 BTBD7 IDH3G INAFM2 EBLN1 RIGI MAML3 MBD1 RAB8B RSPRY1 NKAPD1 PCNX4 ING3 ZNF701 SPRY2 TAF7 EIF5B HIGD2A CILK1 LOC105379528 MNDA YTHDC1 MOSPD2 ZNF227 SERPINB2
Column: medi-102-e35002-s001.xlsx-Supplemental_Table_1_DEGs_in_E-SYMBOL

Genes (20): PLIN4 AKR1C1 GPT2 VLDLR TXNIP FNDC5 CBS PLA2G6 BNIP3 MT3 AKR1C2 MT1G CA9 DUOX1 CYB5R1 SLC2A12 ALB IL33 TSC22D3 ACSF2
Column: medi-102-e35002-s017.xlsx-Table_17-20_elements_included_exclusively_in_GCCs-Ferr-Down

Genes (67): DCAF7 NT5DC2 PRKCA OTUB1 FZD7 FXN SLC1A5 GPX2 TMBIM4 SIAH2 AHCY CISD2 NR5A2 HMGB1 MTDH PML WWTR1 SELENOI LAMP2 TFRC YWHAE CAPG HNF4A CD82 BACH1 NCOA4 MAPK1 TFAP2A DPP4 TRIB3 SLC38A1 AEBP2 CDH1 VDR ANO6 DAZAP1 PANX1 HELLS SUV39H1 RRM2 AGPS SCD HSPA5 TGFB1 PSAT1 CTSB AURKA G6PD CD44 SLC16A1 TFAM IDH1 SLC2A1 NOX4 FANCD2 CDKN2A AMN BID PPP1R13L EIF2S1 GDF15 NCF2 SLC1A4 ATG5 SLC7A5 MMD STMN1
Column: medi-102-e35002-s019.xlsx-Table_19-68_elements_included_exclusively_in_GCCs-Ferr-Up

Genes (19): MYB MDM2 SLC40A1 BRD4 GCH1 GSK3B ELAVL1 HSD17B11 GPX4 TNFAIP3 RB1 NRAS ARF6 ATF2 ELOVL5 ACSL4 SP1 TGFBR1 CYBB
Column: medi-102-e35002-s016.xlsx-Table_16-19_common_elements_in_EOS-Ferr-Down_and_GCCs-Ferr-Up

Genes (172): DPP4 IFNG TNFAIP3 ATM TGFB1 PEBP1 FLT3 NR1D2 ABCC1 ATF4 SCP2 SLC39A14 CGAS LONP1 CDKN2A WWTR1 MDM4 DUOX2 LYRM1 IL6 LPIN1 BID HMGB1 ATG4D CARS1 CHAC1 RPL8 ALOX5 WIPI2 CHP1 CTSB GPAT4 POM121L12 ALOX15 SOCS1 TFR2 INTS2 SNCA SELENOI KEAP1 ACADSB ACSF2 EPAS1 CYBB MYB HIF1A MAPK9 CD82 NR1D1 BACH1 IL1B SNX4 GRIA3 ACVR1B PIK3CA PRKAA1 ATG7 GABARAPL1 MAP1LC3A AEBP2 TFRC PGD NOX1 GSK3B CS AMN STING1 NRAS ACO1 MAPK14 PANX1 EGLN2 ZEB1 BRPF1 DUOX1 HILPDA ATP5MC3 TGFBR1 NOX3 SMAD7 PRKAA2 MDM2 IDH1 MLLT1 USP7 TTPA TBK1 ALOX15B PEX12 POR LCE2C SLC1A5 DCAF7 HMOX1 ALOX12 OSBPL9 ATG3 SIRT3 MIOX ATG16L1 GLS2 PEX2 MTCH1 ATG5 FADS1 BAP1 AGPS GABARAPL2 PEX3 ULK2 MAPK8 BECN1 PEX10 AQP8 MTDH VDAC2 CDCA3 NOX4 LPCAT3 G6PD EMC2 MFN2 SIRT1 TSC1 MAPK3 PTEN DLD EGFR SLC11A2 ANO6 TP53 PRKCA SLC25A28 CYP4F8 CYB5R1 KRAS DNAJB6 SLC38A1 ELOVL5 FAR1 GOT1 LIG3 MMD NOX5 BRD7 HDDC3 FBXW7 IREB2 PEX6 MAPK1 TF AQP5 ULK1 ATF3 ELAVL1 WIPI1 AQP3 CDO1 TLR4 ACSL4 YY1AP1 TIMM9 PHKG2 NCOA4 ALOXE3 ALOX12B PHF21A ATG13 MAP3K11 HRAS AGPAT3 SAT1
Column: medi-102-e35002-s003.xlsx-Table_3_FerrGs_in_FerrDb_V2-Ferr-Driver

Genes (106): TSC22D3 FTH1 HERPUD1 HMOX1 ZFP69B NOS2 TUBE1 SLC2A6 ATF4 TXNRD1 HMGB1 PSAT1 MAP3K5 UBC GPX2 ATP6V1G2 EIF2S1 IL33 NFE2L2 SLC2A8 CEBPG VEGFA FTL KLHL24 SLC2A12 MAFG SLC7A5 RRM2 SELENOS GPT2 HNF4A ALB SLC7A11 OXSR1 ALOX15 LURAP1L HSPB1 HAMP STMN1 RELA IREB2 SLC2A3 HBA1 ANGPTL7 SETD1B IL6 CXCL2 GABPB1 BNIP3 SESN2 DRD4 RGS4 STEAP3 DDIT3 DDIT4 SLC2A14 EIF2AK4 ARRDC3 NCF2 AURKA ZNF419 CAPG ELAVL1 CHAC1 RIPK1 SP1 YWHAE DUSP1 LRRFIP1 ACSF2 DRD5 SLC40A1 HIC1 ATF3 SRXN1 GPX4 ALOX5 SLC3A2 GDF15 XBP1 AGPAT3 TRIB3 TXNIP JDP2 PCK2 MAPK14 PLIN4 ASNS ATP5MC3 NGB PRDX1 HSD17B11 TFRC CBS TF HAVCR1 NNMT MT3 MMP13 PTGS2 ALOX12 RPL8 TFAP2C VLDLR SLC2A1 SLC1A4
Column: medi-102-e35002-s003.xlsx-Table_3_FerrGs_in_FerrDb_V2-Ferr-Marker

Genes (117): ALDH3A2 NFE2L2 FANCD2 ATF2 P4HB NF2 CHMP5 MTF1 GDF15 NOS2 ATF4 PPARA NEDD4 CHMP6 STK11 PLIN2 BRD3 CDH1 PIK3CA PML SLC40A1 SLC16A1 GPX4 TFAP2A CAV1 AR SESN2 TP63 HIF1A NQO1 ENPP2 AKR1C3 BRD4 ABHD12 SRC AKR1C2 SIAH2 SUV39H1 PPP1R13L MUC1 ZFP36 BRD2 SREBF1 STAT3 PANX2 ISCU CDKN1A CBS RB1 DAZAP1 VDAC2 JUN SCD PRDX6 HSF1 CA9 IDH2 GCLC FTMT PROM2 BMAL1 BCAT2 ACSL3 CP RELA HSPB1 VDR FXN FTL FADS2 GCH1 RRM2 PARK7 HCAR1 MTOR NCOA3 BRDT HSPA5 PLA2G6 SLC7A11 SQSTM1 MT1G CISD1 HELLS FNDC5 AIFM2 SLC3A2 TP53 KDM3B TMBIM4 ARF6 GLRX5 PRDX1 OTUB1 SREBF2 FTH1 NT5DC2 CISD2 DECR1 PRKAA2 AKR1C1 NEDD4L AHCY TFAM FH TF CD44 RPTOR SIRT3 NR4A1 NFS1 NR5A2 PIR LAMP2 ACOT1 FZD7 HMOX1
Column: medi-102-e35002-s003.xlsx-Table_3_FerrGs_in_FerrDb_V2-Ferr-Suppresor

Genes (19): TGFBR1 GABARAPL1 MAPK8 SETD1B SP1 PTGS2 ELOVL5 NRAS ATG16L1 ABCC1 SOCS1 DLD MTF1 MAPK3 SIRT1 NCOA3 CDCA3 MDM2 PTEN
Column: medi-102-e35002-s036.xlsx-Table36-Unnamed_2; medi-102-e35002-s036.xlsx-Table36-Unnamed_13

Paper: PMC10578675
